Paper: PMC9687527
Gene lists read by software from the paper's tables and supplementary files (Rummagene). Names were converted to human gene symbols, whatever the organism studied; row order is not kept.

Column: biomolecules-12-01679.nxml--Unnamed_0
Caption: increased expression (log2FC = 1.863, log2FCSE = 0.389 p = 0.064; Figure 1a and **Table 2**)  Sex-Stratified LOAD Differential Expression Analysis ResultsGeneAPLNRBEST3BIRC3CHI3L1CHI3L2ENSG00000232306.1ENSG00000273259.2FP236383.12GBP3GBPIGPLIR2HSPA6IL18BPLRRC55MLST8PDPNPLEKHA4PLPP4RP11-364B14.3S100A3SELESFNSLAMF8SPOCD1TIMP1TKTL1TNFAIP2VAMP5
Genes (22): APLNR, BEST3, BIRC3, CHI3L1, CHI3L2, GBP3, HSPA6, IL18BP, LRRC55, MLST8, PDPN, PLEKHA4, PLPP4, S100A3, SELE, SFN, SLAMF8, SPOCD1, TIMP1, TKTL1, TNFAIP2, VAMP5
